Paper: PMC11447171
Source: Rummagene, which extracts columns of genes from supplementary tables. Genes are given as human symbols even where the study used another organism, and not in the table's order.

Column: 262_2024_3830_MOESM6_ESM.xlsx-RAW-Ensembl_Gene_ID
Genes (80): ABCA12, ACE, ADAM12, ANK3, ARID3A, ASXL3, ATP10D, BHMT2, BPIFA1, BTBD9, C1GALT1C1, CCDC102A, CCDC3, CFAP61, CLEC4F, CNTNAP3, CSE1L, DCAF12L1, DCAF4L2, DEF6, DIO3, DNAH9, DOCK8, ELMOD1, F2RL2, FASN, FGF4, FOXC2, FRAS1, GADD45A, GAL3ST4, GPR119, H2AC16, HCRT, HSPA12A, IGDCC4, KDM4C, KIR2DL3, KRT83, LHFPL1, LOC112267897, MACF1, MAGEC2, MAP4K3, MYPN, NFASC, PCDHA6, PCDHGA7, PCK1, PEMT, PPM1B, PRKDC, PRR33, RBMX, RNF212, RPGRIP1L, SACK1C, SCO1, SEC23IP, SEC31A, SLC10A1, SLC12A5, SLC14A1, SLC36A4, SLC39A8, SLC48A1, SLC6A19, SLFN12, SRGAP3, SUGP2, SUPV3L1, TARBP2, TBX21, TRIM48, TRPC6, TRPM1, USP29, XKR7, ZDBF2, ZNF658

Column: 262_2024_3830_MOESM6_ESM.xlsx-RAW-Gene_Name
Genes (79): ABCA12, ACE, ADAM12, ANK3, ARID3A, ASXL3, ATP10D, BHMT2, BPIFA1, BTBD9, C1GALT1C1, CCDC102A, CCDC3, CFAP61, CLEC4F, CNTNAP3, CSE1L, DCAF12L1, DCAF4L2, DEF6, DIO3, DNAH9, DOCK8, ELMOD1, F2RL2, FASN, FGF4, FOXC2, FRAS1, GADD45A, GAL3ST4, GPR119, H2AC16, HCRT, HSPA12A, IGDCC4, KDM4C, KIR2DL3, KRT83, LHFPL1, MACF1, MAGEC2, MAP4K3, MYPN, NFASC, PCDHA6, PCDHGA7, PCK1, PEMT, PPM1B, PRKDC, PRR33, RBMX, RNF212, RPGRIP1L, SACK1C, SCO1, SEC23IP, SEC31A, SLC10A1, SLC12A5, SLC14A1, SLC36A4, SLC39A8, SLC48A1, SLC6A19, SLFN12, SRGAP3, SUGP2, SUPV3L1, TARBP2, TBX21, TRIM48, TRPC6, TRPM1, USP29, XKR7, ZDBF2, ZNF658

Column: 262_2024_3830_MOESM6_ESM.xlsx-Filtered-Gene_Name
Genes (10): C1GALT1C1, CCDC3, FASN, HSPA12A, SEC23IP, SEC31A, SLC10A1, SLC39A8, SLC6A19, TARBP2
